Paper: PMC10079851
Source: Rummagene, which extracts columns of genes from supplementary tables. Genes are given as human symbols even where the study used another organism, and not in the table's order.

Column: 41598_2023_32884_MOESM1_ESM.xlsx-Table_S2-Unnamed_2
Caption: clinical characteristics of the exploratory cohort used for shotgun proteomics are shown in Table **S1**  Supplementary Information 1
Genes (406): A1BG A2M ABI3BP ACTA1 ACTG1 ACTN1 ACTN4 ACTR3 ADAM12 ADAMTS13 ADAMTSL2 ADGRF5 ADGRG6 ADIPOQ AFM AFP AGT AHSG AKAP9 ALCAM ALDOA AMBP AMY2B ANG ANP32A ANPEP ANXA1 ANXA3 ANXA4 ANXA5 ANXA6 AOC1 APCS APMAP APOA1 APOA2 APOA4 APOB APOC1 APOC2 APOC3 APOC4 APOD APOE APOF APOH APOL1 APOM ARHGDIA ARHGDIB ARPC3 ARPC4 ASGR2 ATRN ATXN2L AZGP1 B2M B3GNT2 BASP1 BCHE BLVRB BTD C1QA C1QB C1QC C1R C1RL C1S C2 C2CD3 C3 C4A C4B C4BPA C4BPB C5 C6 C7 C8A C8B C8G C9 CA1 CA2 CADM1 CALM3 CALR CAP1 CAPZA1 CAT CD109 CD14 CD163 CD44 CD5L CD93 CDH13 CDH5 CDHR5 CETP CFB CFD CFH CFHR1 CFHR2 CFHR3 CFHR5 CFI CFL1 CFP CGB2 CHL1 CLEC3B CLIC1 CLU CNDP1 COL6A1 COL6A3 COLEC10 COLEC11 COMP COQ3 CORO1A COTL1 CP CPB2 CPN1 CPN2 CRISP3 CRP CRTAC1 CSF1R CSH2 CST3 CTBS CTSD DBH DEFA3 DNAH1 DPEP2 DSG2 DST ECM1 EFEMP1 EGFR ENG ENO1 ENPP2 F10 F11 F12 F13A1 F13B F2 F5 F7 F9 FANCB FBN2 FCGBP FCGR2A FCGR3A FCN2 FCN3 FERMT3 FETUB FGA FGB FGG FGL1 FLNA FLT3 FLT4 FN1 FNIP1 FRMPD1 FSTL1 FUCA1 FUCA2 G6PD GAPDH GC GDF15 GDI2 GGH GNPTG GOLM1 GP1BA GPI GPLD1 GPX3 GRN GSN GSTO1 GSTP1 H1-2 HABP2 HBB HGFAC HLA-A HNRNPA2B1 HP HPR HPX HRG HSP90AA1 HSP90B1 HSPA1B HSPA5 HSPA8 HSPG2 HYOU1 ICAM1 ICAM2 IGF1 IGF2 IGF2R IGFALS IGFBP2 IGFBP3 IGFBP4 IGFBP5 IGFBP6 IGLL5 IL1RAP IL6ST ISM2 ITIH1 ITIH2 ITIH3 ITIH4 ITIH5 JCHAIN KISS1 KLKB1 KNG1 LAMC1 LAMP1 LAMP2 LBP LCAT LCN2 LCP1 LDHA LDHB LGALS3BP LNPEP LPA LRG1 LRP1 LSP1 LTA4H LTF LUM LYPD3 LYVE1 LYZ MAN1A1 MASP1 MASP2 MBL2 MCAM MEGF9 MIF MINPP1 MMP2 MMP9 MNDA MRC1 MSN MST1 MYL6 MYOM1 MYT1L NAGLU NCAM1 NEB NID1 NOTUM NPC2 NRCAM NRP1 OAF OLFM1 PAEP PAPPA PCOLCE PCSK9 PCYOX1 PDLIM1 PEPD PF4 PFN1 PGAM1 PGD PGK1 PGLYRP2 PI16 PKM PLG PLTP PLXDC2 PNP PON1 PPBP PPIA PPIB PRDX2 PRDX5 PRG2 PRG4 PROC PROCR PROS1 PROZ PSG1 PSG11 PSG2 PSG3 PSG4 PSG5 PSG6 PSG9 PTGDS PTPRF PTPRG PTPRJ PVR PYGL PZP QSOX1 RARRES2 RBP4 RNASE4 RNH1 S100A11 S100A12 S100A4 S100A6 S100A8 S100A9 S100P SAA2 SAA4 SELENOP SELL SEMA4C SERPINA1 SERPINA10 SERPINA11 SERPINA3 SERPINA4 SERPINA5 SERPINA6 SERPINA7 SERPINB1 SERPINB2 SERPINC1 SERPIND1 SERPINF1 SERPINF2 SERPING1 SH3BGRL3 SHBG SLC3A2 SPARC SPARCL1 SPINT1 SPP2 SVEP1 TAGLN2 TALDO1 TENM3 TF TFF3 TFRC TGFBI TGOLN2 THBS4 TIMP1 TKT TLN1 TNC TNXB TPI1 TPM3 TTN TTR TXN UBA1 UBA52 UBE2N VASN VCAM1 VCL VIM VNN1 VTN VWF WDR1 YWHAB YWHAE YWHAG YWHAH YWHAZ ZYX

Column: 41598_2023_32884_MOESM1_ESM.xlsx-Table_S3-Unnamed_2
Caption: clinical characteristics of the exploratory cohort used for shotgun proteomics are shown in Table **S1**  Supplementary Information 1
Genes (17): APOA2 CFP CLIC1 CPN2 DEFA3 FCGR3A HP HSP90AA1 IGF2 IGFALS KISS1 KLKB1 LAMC1 LRP1 MASP1 NAGLU SERPINA4
